Paper: PMC9326261
Source: Rummagene, which extracts columns of genes from supplementary tables. Genes are given as human symbols even where the study used another organism, and not in the table's order.

Column: fnint-16-756604.nxml--Neurodegenerative_disease_and_behaviour
Caption: In **Table 3**  Pathways where our co-expressed mRNA are involvedKRTAP13-2, KRT23, KRT28, PRDM14CENPA, NOXO1, SKA1FGAIFNA16, IL4, IL28BMACC1MUC17, MUC16LYZMUC17, BEST2, MUC16, LDHAL6B, FXYD3CLDN14, GPR84, C4BPA, PDCD1LG2, IL22RA2, DSG1, KLRF1, TRIM38GPR84, CXCR6, CST9L, NMUR2, NOXO1, OR2J3, CMA1, TAS2R1, OR5B2, OR10G7, OR11H4, C3AR1FGF23FGF23, GRAP2ALDH3A1, UGT2A3, DPEP1ALDH3A1VDRIL4, ROR2, PTK7IL28BIL28B, CD180CXCR6, GPHB5, CST9L, NMUR2, F2RL3, OR2J3, TAS2R1, GRM6, C3AR1C4BPA, C9MEP1B, PTK7MEP1BIL18RAPCHST4IL25CD180FCAMRPDCD1LG2C9DSG1TERTSERPINB5TERT ROR2STX11PNLIPRP3UGT2A3LUZP4F2RL3IL22RA2DPEP1APOL5 APOL4ABCB11KCNK5, GRM6KCNK5, CNGA4LDHAL6BOSMRKLRF1HTR3C FXYD3TP53TMC2IKZF3CNGA4GRAP2HAL, HGDHYAL4ZFP42FXYD3TSLPLAMC2GJB3TRIM38
Genes (9): ZNF705D DIO1 VDR CAPN9 UBTFL1 NOXO1 LYZ GPR84 ALDH3A1

Column: fnint-16-756604.nxml--Inflammation
Genes (7): NOXO1 IL18RAP MEP1B IL22RA2 TRIM55 F2RL3 STX11

Column: fnint-16-756604.nxml--Cancer_Apoptosis
Genes (11): PDCD1LG2 MUC16 CD248 CHST4 HES2 MACC1 NCR1 ANAPC1 XAGE3 TERT FGF23

Column: fnint-16-756604.nxml--Sennses
Genes (6): CST9L ADGRF1 CLDN14 FRMD7 GJB3 TMC3

Column: fnint-16-756604.nxml--Genes
Genes (41): LYZ TSLP OSMR TP53 IKZF3 SERPINB5 FXYD3 UGT2A3 CNGA4 CD180 C9 LUZP4 PNLIPRP3 ZFP42 DPEP1 STX11 TERT IL25 FGA FGF23 TMC2 GRAP2 TRIM38 IL22RA2 IFNL3 GJB3 DSG1 LDHAL6B LAMC2 ABCB11 F2RL3 CHST4 MACC1 FCAMR PDCD1LG2 MEP1B HYAL4 IL18RAP VDR ALDH3A1 KLRF1

Column: Table_3.XLSX-Feuille_1-Symbol
Caption: regions where ACE2 or TMPRSS2 mRNA levels are the highest (see the list in **Supplementary Table 3**)  Click here for additional data file
Genes (165): SP140 CXCR6 H2BC11 TRIM51 FAM170A CHST4 TEX9 IL5RA DSG1 KRT23 LHX3 OR51M1 CCDC70 TMC3 MEP1B TCP11 SLFN13 OSMR ALDH3A1 SAXO5 E2F8 GCH1 REST AXDND1 RNASE9 OR11H4 GOLGA6L1 OR2J3 MYORG CLDN14 REDIC1 NR5A2 SPINK1 NDC80 PAPPA2 PARVG FCAMR KCNK5 FGF23 AIPL1 IFNL3 KRT28 UGT2B17 CCDC17 FNDC7 USP50 ZFP42 OR5T1 OAS2 BEST2 SLAMF9 STX11 OR8H3 C2CD4D CPA2 KLRF1 SKA1 TSLP LUZP4 SEMG1 CSF3 GPR65 CD180 NCR1 CD79B FRG2 IKZF3 ERLIN2 CCN6 CST9L TRIM60 ABCB11 ADGRF1 OR5B2 SCP2D1 KLRK1 WDR72 CMA1 CIMIP2B GRM6 UNC93A CCDC38 ANAPC1 NOXO1 GPR84 OR56A3 DIO1 CFAP77 RUNX1 CD248 OR12D2 IQCF5 USH2A HAL OR10G7 NAT1 VDR IL22RA2 HYAL4 CFAP43 UBTFL1 MACC1 FRMD7 MUC17 NOS3 IFNA16 DNASE2B CNGA4 APOL5 MUC16 XAGE3 HES2 JHY HGD IL25 WFDC10A GJB3 UGT2A3 UGT3A2 ASB14 LRP6 C4BPA IL18RAP LDHAL6B TRIM55 AGBL3 MXRA5 ITLN2 CFTR FRK TMC2 FGA FXYD3 CCDC63 AADACL3 LALBA STRA8 KRTAP13-2 GSTT4 HTR3C PKHD1 NMUR2 CAPN9 GRAP2 F2RL3 TP53 C9 DPEP1 GOLGA6L2 OR4C46 LYZ SERPINB5 HEPACAM2 ZNF705D PRDM14 GPHB5 TERT TAS2R1 IL4 CENPA NXPE4 PDCD1LG2 PNLIPRP3 C1orf141 DNAH3
